Paper: PMC12004824
Source: Rummagene, which extracts columns of genes from supplementary tables. Genes are given as human symbols even where the study used another organism, and not in the table's order.

Column: 12967_2025_Article_6431.nxml-Table_2-Gene_Names
Genes (17): ACTA1 ADIPOQ DES FABP3 FABP4 FITM1 FLNC GPD1 GPIHBP1 MYH7 MYLK2 PDK4 PLIN1 SLC27A6 SLC2A4 STAC3 TMOD4
